Paper: PMC7104498
Source: Rummagene, which extracts columns of genes from supplementary tables. Genes are given as human symbols even where the study used another organism, and not in the table's order.

Column: 13018_2020_Article_1617.nxml--Gene
Caption: Total RNA was obtained from monolayer chondrocytes (P**1**)  Primer sequences used in real-time quantitative PCRCOL2-a1COL1-a1ACANVCANCOMPBMP-2SOX-9MMP-13ADAMTS-5GAPDH
Genes (6): ACAN, ADAMTS5, COMP, GAPDH, MMP13, VCAN
